Gene lists read by software from the paper's tables and supplementary files (Rummagene). Names were converted to human gene symbols, whatever the organism studied; row order is not kept.

Genes (7): GAPDH, STAMBP, DCX, NANOG, PAX6, SOX2, HTATIP2
Column: Table_2.docx-0-Antibody_Name
Caption: Ki67-positive, PH3-positive, and CC3-positive cells. The antibodies used for immunostaining are listed in the **Supplementary Table 2**  Click here for additional data file

Paper: PMC9399766
